Paper: PMC11476765
Source: Rummagene, which extracts columns of genes from supplementary tables. Genes are given as human symbols even where the study used another organism, and not in the table's order.

Column: ijms-25-10551.nxml-Table_1-TRPV
Genes (6): TRPV1, TRPV5, TRPV3, TRPV4, TRPV6, TRPV2
